Paper: PMC5315541
Source: Rummagene, which extracts columns of genes from supplementary tables. Genes are given as human symbols even where the study used another organism, and not in the table's order.

Column: tp2016154a.nxml--Gene_symbol
Caption: FDR<0.05 between patients and controls in either the 'paired' or 'non-paired' LB data sets (**Table 3**)  Expression changes of 17 genes from Table 2 in paired and non-paired lymphoblastsSMAD5RBM28RAB4ALINC01004ERO1LBCCL11NGDNSRGNZFP36L1AP5S1COA3CBFA2T2PABPC4LCD69SERPINA12LYPLA2SMC6
Genes (16): SMAD5 RBM28 CD69 NGDN ZFP36L1 ERO1B COA3 CBFA2T2 SRGN RAB4A SERPINA12 LYPLA2 PABPC4L SMC6 CCL11 AP5S1

Column: tp2016154x2.xls-Revised_SupTable1-Supplemental_Table_1_Differentially_expressed_genes_in_schizophrenia_from_OE_tissues
Caption: Click here for additional data file
Genes (1927): CAPS2 SLC27A2 BUD31 ARLN CHID1 OTUD7B SLC1A4 RAB11FIP1 RNF113A DUSP18 KIF6 SNCA REV3L SNTB2 URI1 LRRC10B NAA20 GSAP FAM53B CXXC4 BORCS7 BCL6 TSPAN1 CHRNA9 ANXA3 RBFOX2 NDUFB10 DGKI DTNBP1 GABBR1 PELI1 NDUFS3 FTH1 CFAP74 CHMP5 TMEM182 VAMP8 RAB2B DMKN HNRNPA3 TPGS2 ITSN1 MAGED1 DYNLL1 KIAA0232 ASL SREK1 EDF1 CRTC3 PLAAT3 METTL9 FNIP2 PZP C4orf33 RFLNB FOXP1 NDUFV3 HSPH1 SQLE NGRN KLK11 RDH10 NOXO1 SLC2A13 CLCN4 AGPS DNAJC10 KIF13A XPA ADAM28 EDN1 FAM227B MAP3K1 DLAT EML4 SPATA18 HNRNPA2B1 SDC3 ARL6 DGLUCY FXR1 MMADHC MCTP2 DYDC2 ARMCX3 PTPRN2 TMEM45B CSE1L PDIA5 PSME4 ST13 BAG1 TMEM144 MEAF6 HINT3 CCT6A EPCAM CIMIP2C AGRN TSPAN6 ZNF721 IPO11 SPATA2 CFAP299 CYP2D6 CALM1 EDEM3 IFT20 STYXL1 CHMP4B NDUFB2 DCAF13 ZNRF1 PRR5L NKTR TCF12 MRPS35 SMIM14 CHAMP1 FBXO4 TSGA10 BPIFA2 GON7 CYSRT1 CUTA ATIC FUT6 BNIP3 FOXA3 SLC16A5 SPDEF TMEM53 PSMD10 ALG10 ANAPC15 GSTA3 ARHGEF40 DGUOK ZNF829 CEP44 TSR1 TDP1 SLC25A14 MMACHC IFT140 BCAR1 MSH3 MIDEAS TFAP2A CD164 XTBD1 PTGDS PIGT PRPF3 STRIP2 TRIM37 SEMA6A WRAP53 ALG1 CAPZA1 SLC35A2 TMPRSS2 MOB3B SLMAP C6orf52 CCDC14 FAT1 CCDC60 PGAP1 BTBD9 ACAA2 SV2A TCF20 KCNC4 STK40 LRRC39 RUVBL1 SETD4 TRMT10A DCBLD1 ATG5 LIAT1 FSIP1 HEATR5A SIX3 FUCA2 FZD3 ACP1 ANKHD1 PI3 TXNRD1 SNAPIN HLF CREM ZEB1 PDZD2 BARD1 EHHADH DYNC2LI1 JAGN1 EPG5 KIF9 CCDC181 MUC15 SIAH2 ARL3 HMOX2 NFX1 RGS8 HMGCR HELB COPZ1 FILIP1 TTYH2 STOML3 TPPP ANKRD10 MB JAG1 TCP11 CFAP221 IGFBP2 VPS13C GPR160 GTPBP8 HIPK2 ZNF292 NDUFA7 SEC23B TUBB2A CEACAM6 KLHL32 NFIX EEF1AKMT1 MKNK1 CFAP126 SOAT1 ADSS1 SH3RF2 SERP1 EGLN3 CHCHD1 MSS51 C9orf72 ATP5MG MAP4K4 ACTR6 TNRC6A QKI FNBP1 N4BP2L2 TIMM17A CD59 CSTPP1 ERGIC3 RALGAPA1 PSPH SNX5 GMPPB DKK2 IMPA1 PPIE SERPINB9 KLHL42 TNPO1 UBE2H EIF5 BCL2L12 IFTAP MAGEH1 FBXO36 USP28 AKR7A2 TNFRSF19 CD47 IFT52 ATP9A NDUFC2 DLG1 GCHFR FOXC1 UBE2M SFSWAP MLF1 NTMT1 DHRS7B SH3BP2 SLC25A4 SNRK EMC7 SPON1 SAP30 CFDP1 KCNRG COL11A2 ENAH CHST4 TAGLN2 RARRES2 KIAA0319 CNST ATP12A BCAS1 SIAH3 HNRNPH3 UQCRFS1 PHAX CAPN9 YIPF5 HOOK3 GFPT1 MBD6 CMTM4 H2BC13 ANKRD40 EGLN2 CTBP2 CTXN1 DNPH1 PACRG COA4 FERMT2 MIPOL1 DCTN3 ITIH4 PHEX TRPM7 BNIP3L PMM1 MAP3K20 CCDC82 SYBU XPO1 SEC62 ZNF287 TNFRSF10B ARG1 TPRG1L DYNC2I2 IFT81 LYPLA2 HACL1 EGFR SPRED1 BAIAP2L1 WDFY2 ZHX2 ZMYND8 ITPRID2 CCDC126 TYK2 B4GALT4 PGK1 TMED10 CAMSAP1 GOLGA4 ACVR1B OSTC ATP6V1D DIPK1A STRBP TUT7 TCERG1 CTNNA1 MPC2 DCAF8 WDR35 DPCD PINK1 CCT4 DCDC2 PTBP2 SFXN1 NOXA1 DNAJB9 WDR75 YTHDC2 MOSPD3 TGIF1 NAXE KATNBL1 DYNC1I2 TBCA SNRPA1 SNRPG FUZ DRC9 DEUP1 SLC45A3 CDK16 TAMM41 ETV6 SLC9D1 POR VCF2 PNLIPRP2 FKBPL TRIM33 AKR1B1 WSB1 DRC11 KDELR3 LZTFL1 FRMD4A LAMTOR2 KPNA1 CALU CDH26 SLC6A15 SNRPE MYLK3 PPIL6 PLAA PANK2 VPS45 DNAJB13 KCNE3 PSD3 DUSP14 COBL NFIB SMOX RPAIN ISCA1 CCNDBP1 AKT2 GNB2 NFU1 DHX40 INSL6 ADPRHL1 SPATA33 LRP8 C10orf95 MRPL20 TACC1 ODAD3 NDUFA1 ARX PRPF18 CPSF7 CUL3 FYRD1 OTUB1 CAT WASHC3 RRM2B MSI2 SRRM1 CDX2 NSDHL GJB1 COMMD3 LGALS3 ARHGEF3 LYSET C18orf32 ZNF626 BLOC1S1 CERS6 KIDINS220 TSPAN3 CLMN CEACAM1 ABHD18 ENAM KLHL6 RILPL2 NOP10 SETDB2 TSPYL1 ASB4 LARP1 ENDOG NEK1 FAM81A UQCR11 ZDHHC6 SLC13A3 PNKD DCUN1D1 GCLM ERLEC1 PAF1 RITA1 SLCO2B1 CXADR RHOF CSAD ATP8A1 MAP1B FBXW9 SKIC8 CCDC85C RFXAP ZNF789 CEP63 PPP4R3C BET1L KRT80 SNAI1 SRGN SLC31A1 EMC9 MTF1 STYX ENPP5 DCTN2 RSPRY1 PPM1F THOC2 TMEM234 RREB1 LRRIQ3 TMEM258 TAX1BP1 RPL7 FOXD3 CD24 PRDM1 MSH6 MYO5B PTBP3 TBL2 TUFM TNC MRPS33 GABARAPL2 RIF1 KCNJ16 ZNF599 PSTPIP2 ATP6V0D2 SLC22A2 CFAP36 CFAP96 GAREM1 TLE1 OGT SMAD4 PPTC7 MKS1 CDK7 SLC38A9 POLR2F BRF2 SYNE1 EEF2KMT FAABTP NKIRAS1 ARSA PRMT2 KHSRP SELENOH RHOD POLR2C TRAF7 H2AZ2 TCEAL8 DNAAF6 STARD10 SFXN2 CCDC34 CEP19 B9D1 NEK11 SPACA9 CIAO2A STAG1 ANG STMN1 DYRK2 ATG9B SERBP1 DENND4B INO80D TSTD1 NFAT5 ECPAS KIF3B STN1 SYT17 GPATCH8 PIGF GCC2 ACTR3C MIPEP CDKN2A ABITRAM PCCA CMTM7 SOD1 NCOA6 CCDC88A SCCPDH RILPL1 ANKMY1 CCNC CIPC B3GALNT2 CALCOCO2 CHD1 RPL23A TM9SF2 ACOX1 PSENEN NUB1 XRCC4 MTURN ELP5 TIMP4 CCL11 ETV3 GFRA1 CRIP1 TSHR COX14 ICE1 TMEM232 RNF183 CYSTM1 MIMS1 PPFIBP1 TIMM8B TCAIM KLHDC9 WHAMM CP C12orf60 KDM1B EMC8 TEKT1 SELENOF CYRIB FNDC3B TRAPPC4 MAFB AMN TTC33 BRK1 DNAJC30 CLIC5 ATP5MF DAZAP2 NRP2 OFD1 LRRCC1 CFAP206 LZTS1 SMIM7 BECN1 PNISR KCNJ11 CENPO NFIA EVI5 MALSU1 BBS12 OPHN1 RPL17 APC MAN2A2 ARMC9 FBXO16 BRIP1 APOBEC4 CNKSR2 ANKUB1 DST RBM24 MGST3 FOXJ1 RALGAPA2 FOXI1 MPHOSPH8 SPATS2L DCTN6 AP3M1 SPATA4 NIPA2 CLIC1 EIPR1 ASXL2 EBNA1BP2 NSMAF ZNF277 CAB39 HAT1 DCAF7 LSM3 TNNC1 RBKS SCG2 DYNLRB1 MRPL36 TUG1 FLACC1 FARP1 CFLAR PDE8B SGMS2 GSPT2 BDKRB2 HNRNPH1 SSRP1 ATP6V1C1 FAM193B WDR1 TRIM39 CCDC69 SSR3 SP3 ZSWIM6 DDB1 FAM76B SRRT SLC25A24 DRAXIN COPB2 IQCC ELP6 FAM120C CETN2 PLAC8 TMEM92 RBM8A MED11 B3GNT7 TMEM14B PEX39 PIK3R5 SNX25 LRRC40 TXNDC15 ITFG2 CKLF IGFBP4 MRPL51 EIF5A2 MCOLN3 COL27A1 RER1 MRPS25 SCGB2A1 OR2M4 ATP6V1F PIR GTF3C3 ASCL3 ARFIP2 FERRY3 GATAD2B SLAIN2 CRYBG2 PAFAH2 SORT1 ZCRB1 UEVLD NUP62CL RTN4 AGK PPHLN1 CRIP2 CABCOCO1 GFM2 ARL6IP4 RNASEK STX6 POGK CCPG1 NSD2 SERPINE2 IL36B RNASE4 FTL ZNF462 FIS1 UNC45A GAPVD1 GFOD2 SLC25A30 SETD5 CFAP95 TFAP2C LIN7B ZGRF1 TEX13A CDCA4 PSME3 FAIM IFT27 RBBP6 TMEM201 THAP1 DNAJC18 PTS CLTC RUVBL2 FAM174A RPS27L SF3B5 CFAP251 CCER1 CARS1 PACRGL AGPAT5 SNX17 AKAP14 TENT4A RBM26 GOPC DCTPP1 CDK19 XPNPEP3 C9orf152 RACK1 SPINT2 TASOR2 HNRNPLL PSMD8 NOP14 CREBL2 IL10RA PTGES3 REXO2 RBM6 RPA3 DPP8 PRRT3 ARK2C DRC8 PSMD4 VSIG2 IFNGR1 ELK4 TFF1 RIPOR2 CADM2 HNF4G VDAC1 PJA2 BCAT2 BSND SIDT1 MRPL57 UBB MAP3K13 HDAC5 MTF2 CXCL12 NQO1 DCAF6 GDPD1 CBFA2T2 CXCL8 TMEM50B MID1IP1 IFNAR1 PHF11 ARL4C CISD2 CDK13 ARRB2 MECOM TMED4 TSPY1 ORMDL2 CLNK ATXN7 TGOLN2 LPP POGLUT1 DNM1L ATP6V1G1 SNX14 RFX7 FAM229B CHAT PRR11 DNAAF2 MEIS1 RNASEH2B TNPO2 DESI1 ARL13B BTAF1 SSU72 PNPLA7 TM9SF1 SVIP TTC12 BAZ2A ABT1 CAVIN3 TCEAL1 LIMCH1 ATOX1 MOCS3 LRRC23 PGM2L1 HAGH DYNLT2B NEDD4L DNMBP USP25 MYCBP ZNF709 FANCM RANBP9 UBA6 CCDC149 ACSL3 MRPS23 ZC2HC1C PRDX3 MTM1 BCL11A APIP DNAI3 SLC38A2 AIMP2 AZI2 TPM4 SLC7A4 GALK2 OXTR MPZL2 UQCC5 PDK2 TOM1 ANKRD28 ZMAT2 ZNG1A MYCBP2 POMGNT2 PTPMT1 ETS2 SYNPO2 B2M SLC29A3 PTRH1 GOSR2 LSM10 PLA2G10 RAD17 ACAP2 MARCKS RBM19 C17orf100 ZFP36L1 GHITM ACAD10 NRK SMG8 SAMM50 ARHGEF12 MR1 PDCD6 CAPN1 PXN PLK4 TNRC6B CSTF1 DYRK3 TCP11L2 SYT7 GOLM1 DNTTIP1 DIMT1 PLCE1 HMGCL UXT CC2D2A ZER1 LEKR1 PRR15 UCHL1 ASAP1 ZNF165 NAA38 IK MARCHF7 PRRC2C CYP39A1 DNAJC24 CDK5RAP2 TRIQK C17orf58 ADORA1 MAGED2 P4HA1 GNAQ KLK15 RSPH10B2 ATP5MK BAG2 SLC25A37 ARHGAP24 NME7 ST6GALNAC1 CD2BP2 ISYNA1 HINT2 AGGF1 CRLS1 FKBP1A DIP2B PPP2R5C PDCD6IP ALDH6A1 U2AF1 TM2D1 RUFY2 FNBP4 ALOX5 ULK4 CYB561A3 NUDC ZNF688 LAMB1 ERGIC2 CDKL3 CEP89 MORF4L2 CHCHD5 PHACTR4 PHF23 FBXW4 RBM28 TANC1 RSBN1L MDH1 MRPL23 GSTP1 IDI1 TFAP2B IL5RA ORC4 MED13L UGP2 CANT1 CELF2 LCA5 SLC6A9 CYB5R4 NOL7 NMNAT1 MICOS10 NAT14 ZNF474 FARS2 ERRFI1 MUC5AC CFAP20DC CD69 ARMC8 AQP4 NDUFAF3 VKORC1L1 MED19 SCAF4 EHF PKP2 LAMTOR4 RPS6KA1 LNPEP ZNHIT2 SOWAHA DNAJC15 MFAP1 TRNAU1AP DNAJA4 CDC42SE1 TBC1D8B MAP4K1 ATP6V0A4 MTIF3 RFX4 CHCHD7 PRKAA1 ENTREP1 IRF2BP2 TRIP4 GYG2 ACER3 SLC25A12 LIMK1 MYOM3 YIF1A SPG21 STXBP4 FOXM1 ELOB RHEBL1 ZFP90 CTSH RRAGD PWWP2B TCP1 FBXO8 MTHFR ZNF618 ANKRD11 PIGP MRPL40 SNX2 ENPP1 CLIP1 SENP3 COA3 SDHAF2 PHTF1 MASTL PFDN4 RAB18 PTK2 CAPS ZNF592 TXNDC9 DPAGT1 CWH43 AGBL5 RAP2B SMAD5 GNAZ LRRC42 SPTY2D1 KANSL1L CISD1 ATP2C2 IARS2 ELP1 STAT2 REC8 HEATR5B DENND5A TAF1 RNFT2 ANXA2 ALKBH7 TTLL5 FBXO25 ABCA4 STK32C USP33 BUD23 CCL2 TMEM254 PHLDA1 OSBP USP34 C22orf23 LYPD6B PELO RBM25 RCOR1 ORAI1 IQSEC1 KY ATG4A ST6GALNAC6 NME5 SCFD1 ZMYM4 SLC35F2 MAP2K5 RAB37 DNAI2 QRSL1 RGS22 RIOK3 UFD1 SPAG6 TALDO1 TAF9B AURKC TMF1 RHOA C16orf46 SLC25A28 MTMR1 IGF1 ZNF148 DHCR7 LAMTOR5 MRPL13 EIF3B CYB5D1 NDP SDHC DHRS9 HMGCS2 PIERCE1 PRSS54 EIF3K CABYR ZMYM6 PRRG4 ASH1L CCDC28A CRIPT ELOVL5 CCNJL TEKT3 CNOT10 CRY1 KIRREL1 RFX2 FBXO42 FUBP1 SPEF1 PET117 VRK3 RHOB DLGAP4 NDUFB5 MEIG1 LRRTM2 ALDH7A1 AGPAT3 DMWD PSMA5 ZNF853 OAZ2 C1orf52 NSUN2 ENPP4 RIBC1 PRDX5 SETD3 SMAD2 UBE2D3 DSTN PARVA HNRNPD MISP TCTA GLT8D1 TJAP1 MUCL1 LRRC18 CARMIL1 KIAA1217 TMED1 DPM1 CYTH2 ATP6V1H ANKRD44 WFS1 RIBC2 CFTR NR2C2 LEPROTL1 SELENOW PIK3C2A HBS1L MRPS31 ATP6V0B ERCC1 LRTOMT CEP68 SWI5 CFAP91 C14orf180 PSMB5 ZNF214 CIAO2B NPHP1 DEDD2 GUCA1C BCAS4 PLS1 PDCD2 UBE2B SRI TULP3 KNDC1 LRRC73 KBTBD7 NONO AGBL3 NGDN TCF4 CACNB2 C8orf76 MYPN CDK12 RABAC1 PRTG SNX29 ZNF436 CAND1 BCL2L11 ACSL4 CFAP43 RAB4A HFE RRN3 TLE4 CWF19L2 TUSC2 MAP9 PAIP2 PTRHD1 ALDH3B1 COMMD6 RALB ZDHHC17 SMC6 COPS8 MTHFD2L POLR2H NDUFA8 TMEM68 ZNF627 TC2N MORN3 TMEM101 ARF1 NDUFB1 RFX5 SKP1 AZIN1 ATM ACSBG1 VIRMA PDLIM4 ATP6V0E1 HELLS PCYT1B ARAP2 TMEM218 PRKAA2 TMEM256 DNER TWF1 MSH2 FGFR3 HOATZ ARNT2 YPEL5 DPM3 ZNF555 CLDN10 UBL5 PCF11 DCTN4 PDE6B DNAH1 CYB5A FDFT1 PRUNE1 MORF4L1 CREB3L4 SRSF11 LXN RHOT2 CTSZ SNAPC5 CFAP92 HACD1 SYMPK RBPMS CEP41 ATL1 GALNT3 ZNF519 KLC1 MRPL45 ZNF207 PLBD1 PRR13 EZR PDLIM5 TTC9 MYO19 ERO1B AIMP1 C10orf67 SYS1 THAP6 TOX4 SOS1 PTGFR MRPL58 CLXN NUP58 HDGF HNRNPK JAZF1 DIP2A NR2F2 KLHL8 ZNF212 DYNLT1 TOMM34 ATP6AP1 CACNG6 RAB12 ROBO1 APOA5 TAF6 PARK7 MASP1 FIBP ASB13 NANS VAMP2 ASNSD1 GALNT18 SEC63 BRD4 TLN1 POLR3K IFT56 GRAMD1C OSCP1 MAML3 NPIPB3 AKAP10 FGFR1 TDRKH ATN1 PABPC4L PRPS1 PIKFYVE IFT25 MDM4 MAP6 SUPT4H1 SDHB MRPL50 GSPT1 CXCL16 TMEM190 BCKDK DALRD3 HSF2 LNPK UFC1 ABHD2 CCDC170 ITPR1 RASAL2 IQCK JTB HINT1 IER5L MED26 DMTN PPARA SERPINA12 SCAMP2 MRPL42 EMC4 KMT2A CALD1 UBXN10 DYNC1LI2 SMIM8 IFT43 STT3B KIFBP HEMK2 VWA7 TMEM43 MVK TP53RK PPP2CB CLDND1 SHROOM3 SLC35B4 TCEAL3 PRDX4 B3GNT4 ONECUT2 SLCO3A1 TBK1 THAP10 NAT1 CCNY STEAP4 DPY30 IDS ARHGAP42 TRIM3 AGR2 PEX11G ANKRD45 SMYD2 PEX3 THUMPD2 CNPY2 RGS5 PIH1D2 TMBIM6 SRGAP3 LZIC WDR33 ALDH1L1 MLLT6 ZNF655 UPRT CLEC2D TIMM8A ABCF3 TERF1 GNG12 G3BP1 UBA7 TMEM205 DHCR24 NTHL1 TAF15 EFR3A PEX19 SLC6A2 ACMSD MYL12A HDHD2 SPMIP6 ARHGAP25 KIAA1549 MAP7D3 BLVRA CC2D1A EIF1B UCP2 AP1S1 HTATIP2 DNAL1 GOLIM4 NUMB PKN3 SMG1 TTC1 ANXA5 NLRC5 KIF3A YLPM1 CCT5 MRPS18C BBIP1 RAB3GAP2 SIK3 TUBA1B MCFD2 SLC35B2 MAST4 CNOT2 AP2B1 CDS1 SSBP1 PIGM IFT46 DTHD1 TBCB KRT7 DNAH17 DYNLRB2 WDR5B MCAT EMC3 NEMF HIBADH CDC23 ERP29 ABHD12B KDSR STRAP GPR171 DCTD DCP1B APOO ORAI2 ATXN1L SPATA13 BRD3OS SCML1 STK4 CPD PLEKHH2 UNKL DBI CCDC89 ARNT P4HA2 DOLK N4BP2L1 SPCS1 PEX2 LRRC61 ROPN1L GEMIN6 DPH3 CAPN5 KLHL29 ATP6V0D1 CAMLG IGDCC3 FAR2 LCMT1 KIAA1958 CDKL2 PGM3 NUCKS1 CDH15 ZFP36L2 GNPTAB MDP1 PARVB LATS2 CDS2 APH1B HAS3 KL ESYT2 AFF4 CBY1 RUNDC1 SPDYE1 ZNF460 UGGT2 MTMR6 STAP1 FSD1L FAM114A1 IL13RA1 FRA10AC1 METTL5 RBBP4 PPA2 ROMO1 RANBP2 TRAPPC13 MXRA5 RPS14 DHRS7 PRMT5 CHST9 THTPA LRRC45 WNK1 SBF2 PATJ SCAF11 AKAP3 LRRC34 ANAPC5 UBE2N TRA2A TMC5 GSTCD AGTRAP CELF1 INPP4A ZSWIM7 REEP5 HP1BP3 DPYSL5 TMEM59 BNC2 VPS13D SWAP70 TMED5 LDAH POLR2K GPR18 CCT2 THRB NUCB2 CNOT9 DHDDS CD9 TSEN34 COMMD7 CASP3 NLRP1 CFAP300 TXLNB ARL1 MIX23 HEPACAM2 EP300 PCCB TAF1D USP31 NPL ZCCHC7 TUBB3 GPX4 ZNF396 NFYC UQCR10 TSPAN8 TMCO5A KXD1 SECISBP2 ARRB1 COG7 ERI3 SNU13 MED30 TIGD7 ADGRV1 EPAS1 SMPD2 NECTIN1 MRPL37 NPM2 TRIM14 ORC2 NIPSNAP1 PCBD1 ACOT8 EXOG PAPOLA ZMYND10 EEF1E1 CTIF MZT2B MPDU1 CLDN23 WLS EAPP SLC9B2 NEMP1 LRRC8E APOA1 TTC9C TTC39A CNNM2 TMEM139 DAAM2 CCNL1 MYO5A AKR7A3 REM1 AKAP6 C11orf52 KHDRBS3 HSPA8 CES1 CFAP20 CLK2 ADH6 C2CD2L EIF3D CALML4 ELF2 MCEE IBTK VTI1B NDUFB3 CAPZA2 KATNB1 NPAS1 NUDT10 SLC61A1 YWHAQ AP5S1 HNRNPH2 CRYZL1 AGR3 VDAC3 DZIP3 DDX24 SMAD1 ZBTB20 AP1M2 COBLL1 TMEM263 MATCAP1 POMT2 CXCL17 TSG101 ING2 CLDN1 TMEM125 MCTS1 GGPS1 GSDMB SLC26A1 SFT2D1 TMEM67 STAU2 ABHD6 NAA15 SPATA17 DRC10 AHSA1 STX7 ISCA2 GEN1 SLC35A3 SPA17 PTPN13 INO80B BPHL ATXN10 TMCO1 HSBP1 KIFAP3 JHY CSPG5 RNF207 COPB1 PPP1R7 MAGEB6 MRPL33 ACTR10 C18orf54 RAD1 UBP1 OAF LUC7L3 BMP8B MYB ISY1 FBRSL1 MCHR2 RNF213 CPEB2 PKP4 SORBS2 POU2F1 ATP5F1C EFS ISM1 PIGL TMEM115 USP32 ACOT13 FKBP2 TCHP IFT57 SRSF2 SMN1 PPP2CA EDNRA MGME1 PALS1 QSOX1 PSMD9 ENTPD1 MORN2 UNC119B CERT1 AFF2 MT1F ARHGAP22 SLC44A4 POC1B EPB41L4B BST1 GTF2A2 LRRC49 WDR77 XBP1 TRAPPC2L PRKD3 PCM1 STAT5B STEAP3 WDR83OS ALG5 SCOC TMEM98 AAMDC CAP2 NDUFAB1 IFT22 ZNF584 SPATA24 LRRC4 SLFNL1 HIGD2A CYB5R1 FBXL13 EIF5A GMPR2 TRMT1L RNFT1 RERE MSMO1 FYCO1 UBL3 USP2 CHCHD6 EFHC2 INTS5 GNA14 TIMM17B MCOLN2 EID2B SANBR KLHL41 ATP5PB BBS9 CDKL1 UMPS MPHOSPH6 C11orf58 MMAB SERF2 TMEM107 VPS25 HAUS5 SPTLC3 GABARAP MARK3 CLEC12B FUNDC2 MAP3K15 MAN1A2 COPRS RPP40 SP100 FGFR2 STX16 MFSD6 HNRNPL WTAP MBNL1 PAN3 ETV5 CEPT1
